Source: Rummagene, which extracts columns of genes from supplementary tables. Genes are given as human symbols even where the study used another organism, and not in the table's order.

Genes (10): ARHGAP24, ACTN1, TUBA4A, PTGS1, RSAD2, STAT1, XAF1, RHOJ, FLRT2, TMEM158
Column: fonc-09-00010.nxml--Gene
Caption: single gene and the EMT-score, we investigated whether genes that are expressed higher in M**2**  M2-associated gene set enrichment: Reported are all genes (out of 31 total) having statistically significant differential expression (samples segregated based on median EMT score) across TCGA colorectal adenocarcinoma (Adeno COL; n = 286), prostate adenocarcinoma (Adeno PCA; n = 497), invasive breast cancer (BCA invasive; n = 1097), and lung adenocarcinoma (Lung Adeno; n = 515)M2 GeneACTN1AMZ1ATP6V0A1BCAR3CCL22CD300LDCD83CDH1CHST7CLEC10ACLEC7AEGR2EMP2FLRT2IL6STLMNAMATKMMP12MMP9MRC1MYCOLFM1P2RY1PLK2PTGS1RHOJSOCS6TANC2TIAM1TMEM158VWF

Genes (31): CD83, CD300LD, MMP9, PTGS1, TIAM1, BCAR3, CDH1, SOCS6, PLK2, OLFM1, EMP2, ACTN1, TMEM158, FLRT2, MYC, MMP12, MRC1, IL6ST, P2RY1, EGR2, CLEC7A, VWF, CLEC10A, CCL22, RHOJ, CHST7, ATP6V0A1, TANC2, MATK, LMNA, AMZ1
Column: fonc-09-00010.nxml--Unnamed_0

Paper: PMC6351454
